Paper: PMC10630655
Source: Rummagene, which extracts columns of genes from supplementary tables. Genes are given as human symbols even where the study used another organism, and not in the table's order.

Column: mmc5.xlsx-85th_percentile_no_scramble-gene_name
Caption: Table S4. catRAPID performances on RAPID-RBP datasetFor each protein-RNA pair, the catRAPID predictive score, the median LFQ value, the abundance and length of the protein and the normalized LFQ values are shown. Both the overall interactome and the single fragments interactomes are available. The list of proteins with a log2 catRAPID score higher than 5.22 (85th percentile) removing those enriched with Scramble RNA is provided in the datasheet named “85th percentile no scramble”. The datasheet named “statistics” contains the Chi squared test applied on the distribution of the catRAPID score of each RNA-protein interaction for each SARS-CoV-2 RNA fragment
Genes (309): AARS1 ADD1 ADD3 AHNAK API5 ARCN1 ARHGEF2 ATP1A1 ATP5F1B ATXN2L BUD13 BYSL C1orf35 CACTIN CALD1 CARS1 CAST CCAR2 CCDC43 CCNT1 CCT2 CCT4 CCT6A CDC5L CDV3 CEBPZ CELF1 CGN CHD3 CHMP4B CKAP4 CMTR1 COPB1 CPSF6 CRNKL1 CSDE1 CSTF2T CTNND1 CTTN CWF19L2 DBNL DCP1B DDX1 DDX10 DDX19A DDX19B DDX20 DDX21 DDX3Y DDX42 DDX46 DDX47 DDX50 DDX56 DHX15 DHX30 DHX36 DHX37 DHX38 DHX9 DIS3 EDC3 EEF1G EEF2 EIF1AX EIF1AY EIF2A EIF2B3 EIF2S2 EIF3C EIF3CL EIF3D EIF3J EIF4A1 EIF4B EIF4ENIF1 EIF4G2 EIF5 EIF5B EIF6 ELOA EPB41 EPB41L2 EXOSC10 EXOSC9 FAM120A FKBP3 FMR1 FNDC3A FTSJ3 FUBP1 FUBP3 FXR1 FXR2 G3BP1 G3BP2 GIGYF2 GLE1 GNL2 GNL3 GNL3L GPKOW GSPT1 GTF2F1 GTPBP4 HARS1 HBS1L HEATR1 HNRNPA1 HNRNPD HNRNPUL1 HOOK1 HSP90AA1 HSP90AB1 HSP90B1 HSPA5 HSPA8 HSPD1 HTATSF1 IGF2BP1 IPO7 IPO8 KHSRP KIN KRT18 LARP1 LARP4 LARP4B LARS1 LAS1L LBR LDHA LDHB LIMA1 LRRFIP1 LSG1 LSM14B LUC7L LUC7L2 LUC7L3 MAP3K20 MAP4 MAPRE1 MARK2 MARS1 MFAP1 MRPS31 MRPS5 MTDH MTHFD1 MTREX MYBBP1A N4BP1 NAP1L4 NAT10 NDRG2 NKRF NME1 NOB1 NOC3L NOL8 NONO NOP14 NOP2 NOP53 NOP58 NSF NSFL1C NSUN2 NUCLEOLIN OBI1 OLA1 PA2G4 PABPC1 PABPC3 PABPC4 PAPOLA PARP1 PC PCBP1 PCBP2 PDS5A PES1 PHAX PKM PKN2 PLRG1 POLR1G PPIL4 PRPF4 PRPF6 PSMC2 PSPC1 PTPN1 PUF60 PUM2 PUS7 PYM1 QARS1 R3HDM1 RACK1 RADX RARS1 RAVER2 RBM10 RBM12 RBM17 RBM25 RBM26 RBM27 RBM5 RC3H1 RIOK1 RNASEH2A RNF10 RPL10 RPL13 RPL17 RPL21 RPL7A RPL9 RPN1 RPS26 RPS6 RPS8 RRP12 RRP1B RTCB RTF1 RTN4 RUVBL1 SAP30BP SARS1 SART1 SEC31A SERBP1 SF1 SF3A1 SF3B1 SF3B2 SFPQ SKIC2 SLU7 SMC1A SMG7 SMG8 SMG9 SND1 SNRPA1 SNRPN SNW1 SPATS2 SRP68 SSB SSRP1 ST13 STAU1 STAU2 STIP1 STRBP SUGP1 SUGP2 SYNCRIP TARS1 TARS2 TCERG1 TDRD7 TFIP11 TGS1 TMPO TNPO2 TPX2 TRIM28 TRMT1L TSR1 TTF2 TUFM TWF2 UBA1 UBAP2 UBAP2L UBE2O UPF2 USP10 USP39 UTP14A UTP3 VARS1 WARS1 WDR33 WDR75 XAB2 XRCC5 XRCC6 XRN2 YARS1 YBX1 YWHAE YWHAZ ZC3H11A ZC3H14 ZC3H15 ZC3H4 ZC3H7A ZCCHC17 ZFR ZNF622 ZRANB2 ZYX

Column: mmc3.xlsx-catRAPID_RBP_library-Gene_name
Caption: protein-RNA pairs,26,27 we predicted the interactions of each fragment with human RBPs (>2,000 entries) (**Table S2**)  Table S2. Library of 2064 human RNA-binding proteins used in the analyses
Genes (2057): A1CF AAR2 AARS1 AARS2 AARSD1 AATF ABCE1 ABCF1 ABT1 ACAA2 ACAT1 ACIN1 ACO1 ACO2 ACTN4 ADAD1 ADAD2 ADAR ADARB1 ADARB2 ADAT1 ADAT2 ADAT3 ADD1 ADD3 ADK AEN AFDN AFF1 AFF2 AFF3 AFF4 AFP AGFG1 AGGF1 AGO1 AGO2 AGO3 AGO4 AHCYL2 AHNAK AIMP1 AIMP2 AKAP1 AKAP17A AKAP8 AKAP8L ALDH18A1 ALDH6A1 ALDH7A1 ALDOA ALDOC ALG13 ALKBH1 ALKBH5 ALKBH8 ALYREF ANG ANGEL1 ANGEL2 ANK3 ANKHD1 ANKRD17 ANP32A ANP32B ANXA11 ANXA2 ANXA7 APEH APEX1 API5 APOB APOBEC1 APOBEC2 APOBEC3B APOBEC3C APOBEC3F APOBEC3G APOBEC3H APOBEC4 APTX AQR ARCN1 ARF1 ARHGEF1 ARHGEF2 ARHGEF28 ARL6IP4 ARPC1B ASCC1 ASCC3 ASH1L ASS1 ATP1A1 ATP2A2 ATP5F1A ATP5F1B ATP5F1C ATXN1 ATXN1L ATXN2 ATXN2L AUH AZGP1 BAG4 BARD1 BASP1 BAZ1B BAZ2A BAZ2B BCCIP BCDIN3D BCLAF1 BCLAF3 BICC1 BLTP2 BMS1 BOLL BOP1 BRCA1 BRD2 BRIX1 BST2 BTF3 BUD13 BUD23 BYSL BZW1 BZW2 C11orf68 C14orf93 C19orf47 C1D C1QBP C1orf35 C1orf52 C2orf15 C4BPA CACTIN CACYBP CADM1 CALD1 CALR CALR3 CAND1 CANX CAPRIN1 CAPRIN2 CARHSP1 CARS1 CARS2 CASC3 CAST CAT CAVIN1 CBX7 CC2D1B CCAR1 CCAR2 CCDC124 CCDC137 CCDC43 CCDC47 CCDC59 CCDC86 CCDC9 CCDC9B CCNT1 CCNT2 CCT2 CCT3 CCT4 CCT6A CD2BP2 CD44 CDC40 CDC42EP4 CDC5L CDK11B CDK13 CDK5RAP1 CDK9 CDKN2A CDV3 CEBPZ CELF1 CELF2 CELF3 CELF4 CELF5 CELF6 CEP43 CFAP20 CFAP65 CFL1 CGN CHCHD1 CHCHD3 CHD2 CHD3 CHERP CHGA CHLSN CHMP4B CHTOP CIRBP CISD1 CISD2 CKAP4 CLASP2 CLASRP CLK1 CLK2 CLK3 CLK4 CLNS1A CLP1 CLTC CMSS1 CMTR1 CMTR2 CNBP CNDP2 CNN1 CNN2 CNN3 CNOT1 CNOT10 CNOT11 CNOT12 CNOT2 CNOT3 CNOT4 CNOT6 CNOT6L CNOT7 CNOT8 CNOT9 CNP COA6 COL14A1 COPB1 COPG1 CORO1A CPEB1 CPEB2 CPEB3 CPEB4 CPLX2 CPNE3 CPSF1 CPSF2 CPSF3 CPSF4 CPSF4L CPSF6 CPSF7 CRKL CRNKL1 CRYAB CRYZ CS CSDC2 CSDE1 CSE1L CSNK1E CSRP1 CSTB CSTF1 CSTF2 CSTF2T CSTF3 CTIF CTNNA1 CTNND1 CTTN CTU1 CTU2 CWC15 CWC22 CWC25 CWC27 CWF19L1 CWF19L2 CXXC5 CYCS DALRD3 DAP3 DARS1 DARS2 DAZ1 DAZ2 DAZ3 DAZ4 DAZAP1 DAZL DBI DBNL DBR1 DBT DCAF13 DCD DCLRE1C DCN DCP1A DCP1B DCP2 DCPS DCTN2 DDX1 DDX10 DDX17 DDX18 DDX19A DDX19B DDX20 DDX21 DDX23 DDX24 DDX25 DDX27 DDX28 DDX31 DDX39A DDX39B DDX3X DDX3Y DDX4 DDX41 DDX42 DDX43 DDX46 DDX47 DDX49 DDX5 DDX50 DDX51 DDX52 DDX53 DDX54 DDX55 DDX56 DDX59 DDX6 DDX60 DDX60L DEK DENR DGCR8 DHCR7 DHX15 DHX16 DHX29 DHX30 DHX32 DHX33 DHX34 DHX35 DHX36 DHX37 DHX38 DHX40 DHX57 DHX58 DHX8 DHX9 DIAPH1 DICER1 DIDO1 DIMT1 DIS3 DIS3L DIS3L2 DKC1 DLAT DLD DMGDH DNAAF2 DNAAF6 DNAJA1 DNAJB12 DNAJC1 DNAJC17 DNAJC2 DNAJC21 DND1 DNM1 DNMT1 DNMT3B DNTTIP2 DQX1 DRC9 DRG1 DRG2 DROSHA DSP DUS1L DUS2 DUS3L DUS4L DUSP11 DUSP14 DUSP9 DUT DXO DYNC1H1 DYNC1I2 DYNC1LI1 DYNC2H1 DYNLL1 DZIP1 DZIP1L DZIP3 EARS2 EBNA1BP2 EBP EDC3 EDC4 EDF1 EED EEF1A1 EEF1A2 EEF1AKMT2 EEF1B2 EEF1D EEF1E1 EEF1G EEF2 EEF2K EEFSEC EFL1 EFTUD2 EIF1 EIF1AD EIF1AX EIF1AY EIF1B EIF2A EIF2AK1 EIF2AK2 EIF2AK3 EIF2AK4 EIF2B1 EIF2B2 EIF2B3 EIF2B4 EIF2B5 EIF2D EIF2S1 EIF2S2 EIF2S3 EIF3A EIF3B EIF3C EIF3CL EIF3D EIF3E EIF3G EIF3H EIF3I EIF3J EIF3K EIF3L EIF3M EIF4A1 EIF4A2 EIF4A3 EIF4B EIF4E EIF4E1B EIF4E2 EIF4E3 EIF4ENIF1 EIF4G1 EIF4G2 EIF4G3 EIF4H EIF5 EIF5A EIF5A2 EIF5AL1 EIF5B EIF6 ELAC1 ELAC2 ELAPOR1 ELAVL1 ELAVL2 ELAVL3 ELAVL4 ELOA ELOF1 EMG1 EML4 ENDOG ENDOU ENDOV ENO1 ENOX1 ENOX2 ENSA EPB41 EPB41L2 EPPK1 EPRS1 EPS8L3 ERAL1 ERH ERI1 ERI2 ERI3 ERN1 ERN2 ERP29 ESF1 ESRP1 ESRP2 ESS2 ETF1 EWSR1 EXO1 EXOG EXOSC1 EXOSC10 EXOSC2 EXOSC3 EXOSC4 EXOSC5 EXOSC6 EXOSC7 EXOSC8 EXOSC9 EZH2 EZR F11R F2 FADS2 FAM120A FAM120B FAM120C FAM133B FAM32A FAM50A FARS2 FARSA FARSB FASN FASTK FASTKD1 FASTKD2 FASTKD3 FASTKD4 FASTKD5 FAU FBL FBLL1 FBN1 FBRSL1 FBXO17 FCF1 FDPS FDXACB1 FEN1 FIP1L1 FKBP1A FKBP2 FKBP3 FKBP4 FLNA FLNB FLYWCH2 FMR1 FN1 FNDC3A FNDC3B FRG1 FSAF1 FSCN1 FTO FTSJ1 FTSJ3 FUBP1 FUBP3 FUS FXR1 FXR2 FYTTD1 G3BP1 G3BP2 GANAB GAPDH GAR1 GARS1 GAS2 GATB GATC GCFC2 GCN1 GDI2 GEMIN2 GEMIN4 GEMIN5 GEMIN6 GEMIN7 GEMIN8 GFM1 GFM2 GGCT GIGYF2 GLE1 GLRX3 GMPR2 GNE GNL1 GNL2 GNL3 GNL3L GOLGA4 GOLGB1 GOT2 GP2 GPATCH1 GPATCH4 GPATCH8 GPKOW GPR161 GRB2 GRN GRSF1 GRWD1 GSPT1 GSPT2 GSTP1 GTF2E2 GTF2F1 GTF3A GTPBP1 GTPBP10 GTPBP2 GTPBP3 GTPBP4 GUF1 H1-0 H1-10 H1-2 H1-3 H1-4 H1-5 HABP4 HADH HADHB HARS1 HARS2 HBS1L HDAC2 HDGF HDLBP HEATR1 HEATR6 HELZ HELZ2 HENMT1 HERC5 HEXIM1 HEXIM2 HIBADH HINT3 HLA-A HLTF HMGA1 HMGB1 HMGB2 HMGB3 HMGN2 HMGN5 HNRNPA0 HNRNPA1 HNRNPA1L2 HNRNPA2B1 HNRNPA3 HNRNPAB HNRNPC HNRNPCL1 HNRNPD HNRNPDL HNRNPF HNRNPH1 HNRNPH2 HNRNPH3 HNRNPK HNRNPL HNRNPLL HNRNPM HNRNPR HNRNPU HNRNPUL1 HNRNPUL2 HOOK1 HOXB6 HSD17B10 HSP90AA1 HSP90AB1 HSP90B1 HSPA1A HSPA1B HSPA5 HSPA8 HSPA9 HSPB1 HSPD1 HSPE1 HTATSF1 HUWE1 IARS1 IARS2 IBA57 IDH1 IDH2 IFI16 IFIH1 IFIT1 IFIT1B IFIT2 IFIT3 IFIT5 IGF2BP1 IGF2BP2 IGF2BP3 IGHMBP2 ILF2 ILF3 IMMT IMP3 IMP4 INTS1 INTS10 INTS11 INTS12 INTS2 INTS3 INTS4 INTS5 INTS6 INTS6L INTS7 INTS8 INTS9 IPO11 IPO13 IPO4 IPO5 IPO7 IPO8 IPO9 IREB2 ISG20 ISG20L2 ISY1 JAKMIP1 JUN KARS1 KAT8 KCTD12 KDM5A KGD4 KHDC1 KHDC1L KHDRBS1 KHDRBS2 KHDRBS3 KHNYN KHSRP KIF1C KIN KMT2C KNOP1 KPNA2 KPNB1 KRI1 KRR1 KRT18 KTN1 KYAT3 L1TD1 LAMA2 LARP1 LARP1B LARP4 LARP4B LARP6 LARP7 LARS1 LARS2 LAS1L LASP1 LBR LCMT2 LDHA LDHB LENG9 LEPR LGALS1 LGALS3 LIMA1 LIN28A LIN28B LIN7C LLPH LMF2 LMNA LONP1 LRP1 LRPPRC LRRC47 LRRC59 LRRFIP1 LRRFIP2 LSG1 LSM1 LSM10 LSM11 LSM12 LSM14A LSM14B LSM2 LSM3 LSM4 LSM5 LSM6 LSM7 LSM8 LTA4H LUC7L LUC7L2 LUC7L3 LUZP4 LYAR MACF1 MACROH2A1 MAEL MAGOH MAGOHB MAK16 MANF MAP1B MAP2 MAP3K20 MAP4 MAPRE1 MAPT MARF1 MARK2 MARS1 MARS2 MAT1A MAT2A MATR3 MAZ MBNL1 MBNL2 MBNL3 MCAT MCRIP2 MCTS1 MDC1 MDH1 MDH2 MECP2 MEPCE METAP2 METTL1 METTL14 METTL16 METTL25B METTL2A METTL2B METTL3 METTL5 METTL8 MEX3A MEX3B MEX3C MEX3D MFAP1 MGST1 MIF4GD MKI67 MKRN1 MKRN2 MKRN3 MMAA MOV10 MOV10L1 MPHOSPH10 MPHOSPH6 MRM1 MRM2 MRM3 MRPL1 MRPL10 MRPL11 MRPL12 MRPL13 MRPL14 MRPL15 MRPL16 MRPL17 MRPL18 MRPL19 MRPL2 MRPL20 MRPL21 MRPL22 MRPL23 MRPL24 MRPL27 MRPL28 MRPL3 MRPL30 MRPL32 MRPL33 MRPL34 MRPL35 MRPL36 MRPL37 MRPL38 MRPL39 MRPL4 MRPL40 MRPL41 MRPL42 MRPL43 MRPL44 MRPL45 MRPL46 MRPL47 MRPL48 MRPL49 MRPL50 MRPL51 MRPL52 MRPL53 MRPL54 MRPL55 MRPL57 MRPL58 MRPL9 MRPS10 MRPS11 MRPS12 MRPS14 MRPS15 MRPS16 MRPS17 MRPS18A MRPS18B MRPS18C MRPS2 MRPS21 MRPS22 MRPS23 MRPS24 MRPS25 MRPS26 MRPS27 MRPS28 MRPS30 MRPS31 MRPS33 MRPS34 MRPS35 MRPS5 MRPS6 MRPS7 MRPS9 MRRF MRTO4 MSI1 MSI2 MSL3 MSN MTCL1 MTDH MTERF1 MTERF4 MTFMT MTG1 MTHFD1 MTHFSD MTIF2 MTIF3 MTO1 MTPAP MTREX MTRF1 MTRF1L MTRFR MVP MYBBP1A MYEF2 MYH14 MYH9 MYO18A MYO5A N4BP1 NAA15 NAA38 NAA50 NAF1 NANOS1 NANOS2 NANOS3 NAP1L1 NAP1L4 NARS1 NARS2 NAT10 NBPF10 NCBP1 NCBP2 NCBP2L NCBP3 NCOA5 NDRG1 NDRG2 NDRG4 NDUFS6 NDUFV3 NELFE NFX1 NGDN NGRN NHP2 NIFK NIP7 NKAP NKRF NKTR NLRP11 NMD3 NME1 NMT1 NOA1 NOB1 NOC2L NOC3L NOC4L NOCT NOL10 NOL11 NOL12 NOL3 NOL6 NOL7 NOL8 NOL9 NOLC1 NOM1 NONO NOP10 NOP14 NOP16 NOP2 NOP53 NOP56 NOP58 NOP9 NOSIP NOVA1 NOVA2 NPM1 NPM2 NPM3 NQO1 NR0B1 NSA2 NSF NSFL1C NSRP1 NSUN2 NSUN3 NSUN4 NSUN5 NSUN6 NSUN7 NTPCR NUCKS1 NUCLEOLIN NUDT16 NUDT16L1 NUDT21 NUFIP1 NUFIP2 NUMA1 NUP153 NUP42 NUSAP1 NUTF2 NVL NXF1 NXF2 NXF3 NXT1 NXT2 NYNRIN OAS1 OAS2 OAS3 OASL OBI1 OGN OLA1 OTUD4 P2RX7 P4HB PA2G4 PABPC1 PABPC1L PABPC1L2A PABPC3 PABPC4 PABPC4L PABPC5 PABPN1 PABPN1L PAFAH1B3 PAICS PAIP1 PAIP2 PAIP2B PAN2 PAN3 PAPOLA PAPOLB PAPOLG PARK7 PARN PARP1 PARP12 PARP4 PARS2 PATL1 PATL2 PATZ1 PAWR PC PCBP1 PCBP2 PCBP3 PCBP4 PCDH20 PCDHGA9 PCF11 PCNP PCSK9 PDAP1 PDCD11 PDCD4 PDCD6IP PDCD7 PDE12 PDIA2 PDIA3 PDIA4 PDLIM5 PDS5A PEBP1 PEF1 PEG10 PELO PELP1 PES1 PFN1 PGRMC1 PHAX PHF10 PHF3 PHF5A PHF6 PHGDH PHRF1 PIH1D1 PIH1D2 PIN4 PINX1 PIWIL1 PIWIL2 PIWIL3 PIWIL4 PKM PKN2 PLA2G1B PLD6 PLEC PLRG1 PMS1 PNISR PNLDC1 PNN PNO1 PNPT1 PNRC2 POLDIP3 POLR1E POLR1G POLR2A POLR2B POLR2D POLR2E POLR2F POLR2G POLR2H POLR2I POLR2J POLR2J2 POLR2J3 POLR2K POLR2L POLRMT POP1 POP4 POP5 POP7 POU5F1 PPAN PPARGC1A PPARGC1B PPHLN1 PPIA PPIB PPID PPIE PPIF PPIG PPIH PPIL3 PPIL4 PPP1CC PPP1R10 PPP1R8 PPRC1 PPWD1 PQBP1 PRDX1 PRDX3 PRIM1 PRKAR2A PRKDC PRKRA PRMT1 PRORP PRP4K PRPF18 PRPF19 PRPF3 PRPF31 PRPF38A PRPF38B PRPF39 PRPF4 PRPF40A PRPF40B PRPF6 PRPF8 PRR3 PRRC2A PRRC2B PRRC2C PSIP1 PSMA1 PSMA4 PSMA6 PSMB1 PSMC1 PSMC2 PSMD4 PSPC1 PSTK PTBP1 PTBP2 PTBP3 PTCD1 PTCD2 PTCD3 PTDSS1 PTGES3 PTMA PTPN1 PTPN12 PTRH1 PTRH2 PTRHD1 PUF60 PUM1 PUM2 PUM3 PURA PURB PURG PUS1 PUS10 PUS3 PUS7 PUS7L PUSL1 PWP2 PYM1 QARS1 QKI QRSL1 QTRT1 QTRT2 R3HCC1 R3HCC1L R3HDM1 R3HDM2 RACK1 RADX RAE1 RALY RALYL RAMAC RAN RANBP17 RANBP2 RANBP6 RANGAP1 RARS1 RARS2 RAVER1 RAVER2 RBBP5 RBBP6 RBFOX1 RBFOX2 RBFOX3 RBM10 RBM11 RBM12 RBM12B RBM14 RBM15 RBM15B RBM17 RBM18 RBM19 RBM20 RBM22 RBM23 RBM24 RBM25 RBM26 RBM27 RBM28 RBM3 RBM33 RBM34 RBM38 RBM39 RBM4 RBM41 RBM42 RBM43 RBM44 RBM45 RBM46 RBM47 RBM48 RBM4B RBM5 RBM6 RBM7 RBM8A RBMS1 RBMS2 RBMS3 RBMX RBMX2 RBMXL1 RBMXL2 RBMXL3 RBMY1A1 RBMY1B RBMY1D RBMY1E RBMY1F RBPMS RBPMS2 RC3H1 RC3H2 RCC1L RCC2 RCL1 RDM1 RDX REPIN1 REXO1 REXO2 REXO4 RIDA RIF1 RIGI RIMS1 RIOK1 RIOK2 RIOK3 RNASE1 RNASE10 RNASE11 RNASE12 RNASE13 RNASE2 RNASE3 RNASE4 RNASE6 RNASE7 RNASE8 RNASE9 RNASEH1 RNASEH2A RNASEH2B RNASEH2C RNASEK RNASEL RNASET2 RNF10 RNF113A RNF113B RNF17 RNGTT RNH1 RNMT RNPC3 RNPS1 RO60 ROCK2 ROR2 RP9 RPF1 RPF2 RPGR RPL10 RPL10A RPL10L RPL11 RPL12 RPL13 RPL13A RPL14 RPL15 RPL17 RPL18 RPL18A RPL19 RPL21 RPL22 RPL22L1 RPL23 RPL23A RPL24 RPL26 RPL26L1 RPL27 RPL27A RPL28 RPL29 RPL3 RPL30 RPL31 RPL32 RPL34 RPL35 RPL35A RPL36 RPL36A RPL36AL RPL37 RPL37A RPL38 RPL39 RPL39L RPL3L RPL4 RPL5 RPL6 RPL7 RPL7A RPL7L1 RPL8 RPL9 RPLP0 RPLP1 RPLP2 RPN1 RPP14 RPP21 RPP25 RPP25L RPP30 RPP38 RPP40 RPRD1B RPRD2 RPS10 RPS11 RPS12 RPS13 RPS14 RPS15 RPS15A RPS16 RPS17 RPS18 RPS19 RPS19BP1 RPS2 RPS20 RPS21 RPS23 RPS24 RPS25 RPS26 RPS27 RPS27A RPS27L RPS28 RPS29 RPS3 RPS3A RPS4X RPS4Y1 RPS4Y2 RPS5 RPS6 RPS7 RPS8 RPS9 RPSA RPUSD1 RPUSD2 RPUSD3 RPUSD4 RRBP1 RRP1 RRP12 RRP15 RRP1B RRP36 RRP7A RRP8 RRP9 RRS1 RSL1D1 RSL24D1 RSRC1 RSRC2 RTCA RTCB RTF1 RTL3 RTN4 RTRAF RUVBL1 RUVBL2 RWDD4 S100A16 S100A4 S100A9 SAFB SAFB2 SAMD4A SAMD4B SAMHD1 SAMSN1 SAP18 SAP30BP SARNP SARS1 SARS2 SART1 SART3 SBDS SCAF1 SCAF11 SCAF4 SCAF8 SCAMP2 SCAMP3 SCG3 SDAD1 SEC23IP SEC31A SEC61A1 SEC61B SEC62 SEC63 SECISBP2 SECISBP2L SELENOH SEPSECS SEPTIN11 SEPTIN7 SERBP1 SERPINH1 SETD1A SETD1B SETD7 SETX SF1 SF3A1 SF3A2 SF3A3 SF3B1 SF3B2 SF3B3 SF3B4 SF3B5 SF3B6 SFPQ SFSWAP SHFL SHQ1 SIDT1 SIDT2 SKIC2 SKIC8 SLBP SLC16A3 SLC25A11 SLC25A48 SLC25A5 SLC3A2 SLC4A1AP SLIRP SLTM SLU7 SMAD1 SMAD2 SMAD3 SMAD4 SMAD5 SMAD6 SMAD7 SMAD9 SMC1A SMG1 SMG5 SMG6 SMG7 SMG8 SMG9 SMN1 SMNDC1 SND1 SNIP1 SNRNP200 SNRNP25 SNRNP27 SNRNP35 SNRNP40 SNRNP48 SNRNP70 SNRPA SNRPA1 SNRPB SNRPB2 SNRPC SNRPD1 SNRPD2 SNRPD3 SNRPE SNRPF SNRPG SNRPN SNTB1 SNTB2 SNU13 SNUPN SNW1 SON SORBS1 SORBS2 SOX2 SPAG9 SPATS2 SPATS2L SPEN SPOUT1 SPTAN1 SPTBN1 SPTBN5 SRA1 SRBD1 SREK1 SRFBP1 SRP14 SRP19 SRP54 SRP68 SRP72 SRP9 SRPK1 SRPK2 SRPRA SRPRB SRRM1 SRRM2 SRRM3 SRRM4 SRRT SRSF1 SRSF10 SRSF11 SRSF12 SRSF2 SRSF3 SRSF4 SRSF5 SRSF6 SRSF7 SRSF8 SRSF9 SSB SSBP1 SSR1 SSRP1 SSU72 ST13 STAU1 STAU2 STIP1 STK10 STN1 STRAP STRBP STX18 STX7 STXBP1 SUB1 SUCLG1 SUCO SUGP1 SUGP2 SUMO1 SUMO2 SUPT16H SUPT4H1 SUPT5H SUPT6H SUPV3L1 SURF6 SUZ12 SWT1 SYF2 SYMPK SYNCRIP SYNE2 TACO1 TAF15 TAF9 TAGLN TAGLN2 TARBP1 TARBP2 TARDBP TARS1 TARS2 TARS3 TASOR TBCA TBL2 TBL3 TCEA1 TCERG1 TCF20 TCOF1 TCP1 TDRD1 TDRD10 TDRD12 TDRD15 TDRD3 TDRD5 TDRD6 TDRD7 TDRD9 TDRKH TECR TEFM TENT2 TENT4A TENT4B TENT5A TEP1 TERT TES TEX13A TFAM TFB1M TFB2M TFIP11 TFRC TGS1 THG1L THOC1 THOC2 THOC3 THOC5 THOC6 THOC7 THRAP3 THUMPD1 THUMPD2 THUMPD3 TIA1 TIAL1 TIPARP TKT TLN1 TLR3 TLR7 TLR8 TMA16 TMA7 TMED10 TMEM214 TMEM263 TMPO TNPO1 TNPO2 TNPO3 TNRC6A TNRC6B TNRC6C TNS1 TOE1 TOP1 TOP2A TOP3B TPD52L2 TPR TPT1 TPX2 TRA2A TRA2B TRAP1 TRDMT1 TRIM21 TRIM25 TRIM28 TRIM56 TRIM71 TRIP6 TRIT1 TRMT1 TRMT10A TRMT10B TRMT10C TRMT11 TRMT112 TRMT13 TRMT1L TRMT2A TRMT2B TRMT44 TRMT5 TRMT6 TRMT61A TRMT61B TRMU TRNAU1AP TRNT1 TRPT1 TRUB1 TRUB2 TSEN15 TSEN2 TSEN34 TSEN54 TSFM TSLIG3A TSLIG3B TSLIG3C TSN TSNAX TSR1 TSR2 TSR3 TST TTF2 TUFM TUT1 TUT4 TUT7 TWF2 TXN TXNDC5 TXNL4A TXNL4B TYW1 TYW2 TYW3 TYW5 U2AF1 U2AF1L4 U2AF2 U2SURP UBA1 UBA52 UBAP2 UBAP2L UBC UBE2I UBE2L3 UBE2M UBE2N UBE2O UBFD1 UBQLN1 UBTF UCHL5 UHMK1 UNK UNKL UPF1 UPF2 UPF3A UPF3B URB1 URB2 URM1 USB1 USO1 USP10 USP36 USP39 USP42 UTP11 UTP14A UTP14C UTP15 UTP18 UTP20 UTP23 UTP25 UTP3 UTP4 UTP6 VARS1 VARS2 VCP VIL1 VIM VIRMA WARS1 WARS2 WBP11 WBP4 WDR12 WDR3 WDR33 WDR36 WDR4 WDR43 WDR46 WDR5 WDR6 WDR75 WDR83 WRAP53 WTAP XAB2 XIRP1 XPO1 XPO4 XPO5 XPO6 XPO7 XPOT XRCC5 XRCC6 XRN1 XRN2 YAP1 YARS1 YARS2 YBX1 YBX2 YBX3 YLPM1 YRDC YTHDC1 YTHDC2 YTHDF1 YTHDF2 YTHDF3 YWHAB YWHAE YWHAG YWHAZ ZC3H10 ZC3H11A ZC3H12A ZC3H12B ZC3H12C ZC3H12D ZC3H13 ZC3H14 ZC3H15 ZC3H18 ZC3H3 ZC3H4 ZC3H6 ZC3H7A ZC3H7B ZC3H8 ZC3HAV1 ZC3HAV1L ZC3HC1 ZCCHC13 ZCCHC14 ZCCHC17 ZCCHC2 ZCCHC24 ZCCHC3 ZCCHC7 ZCCHC8 ZCCHC9 ZCRB1 ZFC3H1 ZFP36 ZFP36L1 ZFP36L2 ZFR ZFR2 ZGPAT ZMAT2 ZMAT3 ZMAT5 ZNF106 ZNF184 ZNF207 ZNF239 ZNF326 ZNF346 ZNF385A ZNF473 ZNF579 ZNF598 ZNF622 ZNF638 ZNF768 ZNFX1 ZNHIT6 ZRANB2 ZRSR2 ZYX
